Gene lists read by software from the paper's tables and supplementary files (Rummagene). Names were converted to human gene symbols, whatever the organism studied; row order is not kept.

Genes (5): CCR2, CCR5, CCR7, CX3CR1, CXCR3
Column: v1.xml-Table_2-Receptor

Paper: PMC13516677
